Gene lists read by software from the paper's tables and supplementary files (Rummagene). Names were converted to human gene symbols, whatever the organism studied; row order is not kept.

Genes (13): ALG10B ANK2 CALM1 CALM2 CALM3 CAV3 KCNE2 KCNJ2 KCNJ5 KCNQ1 SCN4B SCN5A SNTA1
Column: ijms-23-15786.nxml--Gene

Paper: PMC9785058
